Paper: PMC7653888
Source: Rummagene, which extracts columns of genes from supplementary tables. Genes are given as human symbols even where the study used another organism, and not in the table's order.

Column: 13075_2020_2361_MOESM1_ESM.docx-1-
Caption: Between April 20**1**  Additional file 1 Supplementary file 1. Detailed description of methods
Genes (114): PHEX TGFB1 EGF NLRP12 GNLY IFIT2 KIF1B BMP6 GBP2 CCL11 IL22RA1 IL10 IFITM3 IFI44 CXCL10 OAS2 IL23A CCR7 IL9 CCL17 MMP12 IL2 TAP1 PPARG AIRE CD19 IFNG SOCS1 ABCG1 LTA4H TLR2 IL6 IFI35 GZMB PPBP TNF HDAC1 IFI16 IFIT3 IL15 VEGFA CXCL8 TLR9 DSE IL1B IFI6 CD36 IFIH1 CD274 ABCA1 NLRP11 CCL3 MMP2 IL13 CCL2 IFI44L HCK TNFRSF18 MBP TOLLIP NEDD4L GBP5 NPC1 CD68 CD3E IGF1 CD4 GATA3 CD14 TLR10 TWIST1 GBP1 OAS1 FCGR1A IL1A IFIT5 SLAMF7 NLRP2 CCL22 CSF2 TNIP1 NR1H3 CTLA4 CD209 IRF7 MSR1 CCL4 CSF3 CD46 HPRT1 CFH IL18 TAP2 TLR6 IDO1 CXCR5 STAT1 GZMA CXCL9 NOD2 LYN IL12A MARCO TLR1 CCL18 LIPE CD163 ASAP1 B2M CCR6 NLRP7 PF4 FOXP3 TLR7

Column: 13075_2020_2361_MOESM1_ESM.docx-4-Unnamed_0
Caption: Between April 20**1**  Additional file 1 Supplementary file 1. Detailed description of methods
Genes (17): PPARG SLAMF7 CCL22 CCL2 CCR7 ABCG1 TNF CCL17 IGF1 IL18 PHEX CSF2 NLRP11 CCL4 CD19 CCL18 CSF3

Column: 13075_2020_2361_MOESM1_ESM.docx-5-Unnamed_0
Caption: Between April 20**1**  Additional file 1 Supplementary file 1. Detailed description of methods
Genes (16): CCL18 CD19 CSF2 CCL22 PPARG TNF CCR7 CCL4 SLAMF7 CSF3 IL18 ABCG1 CCL17 PHEX CCL2 NLRP11
